Paper: PMC8201193
Gene lists read by software from the paper's tables and supplementary files (Rummagene). Names were converted to human gene symbols, whatever the organism studied; row order is not kept.

Column: ijerph-18-06144.nxml--Gene
Caption: at 8 CpG loci into high and low groups based on the 50th percentile. **Table 4**  Adjusted odds ratios (95% CI) between cord DNA methylation levels (cutoff 50th percentile) at 8 CpG sites and low birth weight (<2500 g) calculated in an adjusted logistic regression modelDSTCSF1RTGKCNB2HNF4ADHRS9
Genes (7): HNF4A, CSF1R, DHRS9, TG, KCNB2, KCNMA1, DST

Column: ijerph-18-06144.nxml--Genes
Genes (6): KCNB2, DHRS9, TG, CSF1R, HNF4A, DST
